Paper: PMC3145811
Source: Rummagene, which extracts columns of genes from supplementary tables. Genes are given as human symbols even where the study used another organism, and not in the table's order.

Column: v1.xml-Table_1-Atom
Genes (9): C12orf57 C2 C3 C4A C5 C6 C7 C9 RLN2
